Gene lists read by software from the paper's tables and supplementary files (Rummagene). Names were converted to human gene symbols, whatever the organism studied; row order is not kept.

Genes (7): RO60, GRN, ATP9B, PLEKHM1, SLC27A4, S100A16, GPATCH8
Column: 10048_2022_Article_705.nxml--Gene_s
Caption: multiple links between FP and human psychiatric disorders in our previous studies [1, 2, 1**4**]  Summary of published data related to neurological disorders on the 20 highest associated genes from each genome wide association study on feather pecking behavior in laying hensAFF3AGPAT4ATP10ACBLN2CDH7DENND5BFGD4FHOD3GABRB3INO80CINPP4AKIAA1211L (ENSGALG00000016755)LIPT1MC2RMGAT4AMRPL30NECTIN4NETO1SHOXTGFB2TSGA10UBE3AUNC50

Genes (22): MGAT4A, NECTIN4, CDH7, FHOD3, TSGA10, TGFB2, DENND5B, CBLN2, GABRB3, ATP10A, NETO1, SHOX, MC2R, MRPL30, LIPT1, AFF3, UBE3A, UNC50, INPP4A, AGPAT4, FGD4, INO80C
Column: 10048_2022_Article_705.nxml--Gene

Genes (7): ETV4, ETV3, ETV5, ETV6, ETV2, ETV7, ETV1
Column: 10048_2022_705_MOESM5_ESM.xlsx-Sheet1-Unnamed_1
Caption: was not significant. The complete results of the analysis are summarized in Supplementary Information **S5**  Supplementary file5 (XLSX 6 KB)

Paper: PMC9823035
